Paper: PMC13627976
Source: Rummagene, which extracts columns of genes from supplementary tables. Genes are given as human symbols even where the study used another organism, and not in the table's order.

Column: v1.xml-TABLE_1-Gene
Genes (12): ERBB2, SMAD4, PIK3CA, TP53, CTNNB1, ERBB3, CDKN2A, ELF3, KRAS, ARID2, ARID1A, STK11

Column: v1.xml-TABLE_2-Gene
Genes (9): CDKN2A, SMAD4, ERBB3, PIK3CA, KRAS, ERBB2, STK11, ARID1A, TP53
